Paper: PMC13721826
Gene lists read by software from the paper's tables and supplementary files (Rummagene). Names were converted to human gene symbols, whatever the organism studied; row order is not kept.

Column: ZJOM_A_2750003_SM5913.docx-0-Cytokine
Genes (14): CCL5, CXCL10, IL10, IL13, IL15, IL17A, IL1RN, IL2, IL4, IL5, IL6, IL7, IL9, VEGFA
